Paper: PMC8901530
Source: Rummagene, which extracts columns of genes from supplementary tables. Genes are given as human symbols even where the study used another organism, and not in the table's order.

Column: nihms-1771536.nxml--Gene_or_biochemical_defect
Genes (7): HIBCH, MT-ND4, MT-ND3, MT-ATP6, PDHA1, SUOX, NDUFS4
